Paper: PMC7641988
Gene lists read by software from the paper's tables and supplementary files (Rummagene). Names were converted to human gene symbols, whatever the organism studied; row order is not kept.

Column: v1.xml-Table_3-Unnamed_0
Genes (15): ASIP, MX2, PIGU, MTAP, TYR, CCND1, ARNT, IRF4, SLC45A2, TYRP1, NID1, OCA2, HERC2, PARP1, PLA2G6
